Gene lists read by software from the paper's tables and supplementary files (Rummagene). Names were converted to human gene symbols, whatever the organism studied; row order is not kept.

Genes (447): A4GNT, AAAS, ACCS, ACP6, ACSM5, ACTR8, ADARB2, AKAP3, ALMS1, ANAPC13, ANKAR, ANKDD1B, ANKRD24, ANKRD26, ANKRD36B, AP3S2, APOC2, APOL4, APOOL, APRT, ARAP1, ARFGEF3, ARHGEF19, ARHGEF35, ARMC1, ART3, ASAH2, ASB16, ATP6AP1, AXDND1, B4GALT1, BABAM1, BLTP3A, BORCS7, BPHL, BTN3A2, BTNL3, C16orf89, C19orf44, C1GALT1, C1QL3, C1QTNF4, C5orf22, CABCOCO1, CALHM6, CAPZB, CARD8, CASP7, CAST, CATSPER2, CBLN3, CCDC163, CCDC184, CCDC77, CCDC9B, CCZ1, CCZ1B, CD40, CDK15, CENPQ, CENPU, CEP192, CFAP90, CFAP91, CFDP1, CGNL1, CHMP1A, CHRDL1, CHURC1, CIP2A, CIT, CLEC12A, CLEC1B, CLHC1, CLIC2, CNGA1, COG4, COL21A1, COPG2, CPNE1, CPSF1, CPSF2, CPT1B, CTSW, CYP2D6, CYP4F11, CYP4V2, DCLRE1C, DCTN5, DCXR, DDX11, DDX3X, DEMA1, DENND11, DGCR6, DGKQ, DHFR, DHRS4, DHRS4L2, DIRAS2, DISP2, DKKL1, DNAH11, DNLZ, DRC5, DRC8, DRICH1, DUS3L, DUSP23, DYNLT5, EBNA1BP2, EFCAB13, EIF2B1, EIF2B3, EMC9, ENDOG, ENOSF1, EPDR1, EPHX2, ERAP1, ERAP2, ERV3-1, ESRRB, ETV3, EXOSC6, F8A1, FAHD1, FAM153A, FAM171B, FAM3B, FBXO39, FCRL3, FECH, FGFBP3, FIGNL1, FLYWCH1, FMC1, FMO4, FOLR3, FOXD4, FTSJ3, G6PC2, GABRQ, GALNT9, GATC, GATD3, GBP3, GEN1, GGACT, GJB1, GLB1, GLIPR1L2, GOLGA6L4, GPALPP1, GPR108, GSDMA, GSTM1, GSTM5, GTF2A1L, HAUS4, HEATR3, HEPHL1, HOXD13, HSD17B10, HSD17B12, HSFX1, HSFX2, HSPA12A, IDO2, IFT46, IFT54, IGHMBP2, IGSF9, ING1, IPO8, ITGA10, ITGB3BP, IZUMO1, JUN, KIAA0825, KLHL22, KLRC2, KNDC1, KYAT3, LAMC2, LDHC, LDLRAD3, LHPP, LIN7C, LRRC23, LRRIQ3, LSP1, LTBR, LYZ, MAG, MAGT1, MAN2C1, MANSC4, MAPDA, MAS1L, MASTL, MBOAT4, MCTS1, METTL27, METTL2B, METTL4, MFAP2, MGRN1, MINDY1, MMGT1, MMP16, MRI1, MRPL21, MRPL23, MRPL40, MRPS10, MS4A14, MSR1, MXRA7, MYLK4, NAAA, NABP2, NBPF26, NBPF3, NBPF9, NDP, NDUFV3, NEDD4, NPIPA5, NPIPB4, NPIPB5, NQO2, NT5C3B, NTN4, NUDT13, NUDT2, NUP205, NUPR2, NUTM2A, NUTM2B, NUTM2E, NUTM2G, NXPE3, OCEL1, OSTC, PAAF1, PAIP1, PAPSS1, PBDC1, PCDHB14, PCSK1N, PDSS1, PDZD4, PEX6, PHC3, PIERCE2, PIGP, PLA2G4C, PLCD4, PLEC, PLGLB1, PODNL1, POFUT3, POLR1A, POLR1B, POLR2J2, POMZP3, POP5, POU2F3, PPCDC, PPIE, PPP1R9B, PRELID1, PRKAR1A, PRORP, PRPH2, PSMD5, PTGDR, PTGR2, PTN, PTOV1, PVRIG, PWP2, PYGM, PYROXD1, PYROXD2, RAC1, RAD52, RADX, RAET1E, RBM44, RCCD1, RET, RETSAT, RFC1, RGPD2, RHCE, RHOXF1, RIBC2, RMDN2, RMND1, RPH3A, RPL9, RPLP1, RPS26, RRP7A, RSU1, S1PR5, SCAMP5, SCNM1, SCRN3, SEC14L4, SEC14L6, SEC31B, SELENOW, SERINC2, SERPINC1, SERTAD4, SETD9, SGCA, SH3BP1, SH3KBP1, SIDT2, SIGLEC11, SIGLEC12, SIGLEC14, SIGLEC16, SIRAL2, SIRPB1, SIRPB2, SLC14A1, SLC25A19, SLC25A41, SLC2A14, SLC2A8, SLC35E2B, SLC44A3, SLC6A18, SLC7A9, SLC9A6, SLC9A7, SMDT1, SMIM8, SMTNL1, SNAPC5, SNX16, SNX31, SOAT2, SOHLH2, SPDYE3, SPDYE6, SPPL2A, SPSB2, SSH2, ST7L, STK36, STMP1, STOX1, STPG2, STX19, SUMF2, SURF1, SURF4, SUSD1, SYNJ2, SYTL4, TAPBPL, TBCD, TCHP, TDG, TDRD5, TEKT2, TFE3, THNSL2, TIMM10, TIMP4, TJP1, TMBIM4, TMED6, TMEM150C, TMEM187, TMEM191B, TMEM220, TMEM80, TNS4, TP53I3, TPP2, TRIM4, TRIM66, TRIP13, TRMT2A, TRNT1, TSGA10, TSHR, TSKS, TTC32, TUBA1C, TUBG2, TUT7, TXNDC15, TYW1B, UBA1, UGT2A3, UGT2B11, ULK4, UNC45B, UPF3A, USF1, USP24, USP6, UVSSA, VCPKMT, VPS36, WDR18, WDR93, WFDC3, WRAP73, XKR9, XRRA1, YAE1, YBEY, YY2, ZC2HC1C, ZMAT2, ZNF107, ZNF154, ZNF213, ZNF232, ZNF256, ZNF266, ZNF322, ZNF407, ZNF418, ZNF436, ZNF468, ZNF512B, ZNF528, ZNF534, ZNF559, ZNF577, ZNF578, ZNF658, ZNF718, ZNF736, ZSCAN23, ZSCAN26, ZSWIM7
Column: pgen.1011770.s012.xlsx-Significant_eGenes-gene_name

Genes (36): ALMS1, CDK15, CFDP1, CHRDL1, CLEC1B, CLIC2, DDX3X, ETV3, FAM171B, FMC1, GABRQ, GJB1, GLB1, ITGA10, MINDY1, MMGT1, NDP, NUP205, PPP1R9B, PTOV1, PYGM, RADX, S1PR5, SCNM1, SIDT2, SLC25A19, SLC9A6, STK36, TFE3, TJP1, TNS4, TP53I3, USF1, ZC2HC1C, ZMAT2, ZNF418
Column: pgen.1011770.s012.xlsx-46-genes-excluded-46_genes_being_excluded_for_downstrem_analysis_and_resutls_in_Fig_5_Fig_6

Genes (434): A4GNT, AAAS, ACCS, ACP6, ACSM5, ACTR8, ADARB2, AKAP3, ALMS1, ANAPC13, ANKAR, ANKDD1B, ANKRD24, ANKRD26, ANKRD36B, AP3S2, APOC2, APOL4, APOOL, ARAP1, ARFGEF3, ARHGEF19, ARHGEF35, ARMC1, ART3, ASAH2, ASB16, AXDND1, B4GALT1, BABAM1, BLTP3A, BORCS7, BPHL, BTN3A2, BTNL3, C16orf89, C17orf114, C19orf44, C1GALT1, C1QL3, C1QTNF4, C5orf22, CABCOCO1, CALHM6, CAPZB, CARD8, CASP7, CAST, CATSPER2, CBLN3, CCDC163, CCDC184, CCDC77, CCDC9B, CCZ1, CCZ1B, CD40, CDK15, CENPQ, CENPU, CEP192, CFAP90, CFAP91, CFDP1, CHMP1A, CHRDL1, CHURC1, CIP2A, CIT, CLEC12A, CLEC1B, CLHC1, CLIC2, CNGA1, COG4, COL21A1, COPG2, CPNE1, CPSF1, CPSF2, CPT1B, CTSW, CYP2D6, CYP4F11, CYP4V2, DCLRE1C, DCTN5, DCXR, DDX11, DDX3X, DEMA1, DENND11, DGCR6, DGKQ, DHFR, DHRS4, DHRS4L2, DISP2, DKKL1, DNAH11, DNLZ, DRC5, DRC8, DRICH1, DUS3L, DUSP23, DYNLT5, EBNA1BP2, EFCAB13, EIF2B1, EIF2B3, EMC9, ENDOG, ENOSF1, EPDR1, EPHX2, ERAP1, ERAP2, ERV3-1, ESRRB, ETV3, EXOSC6, FAHD1, FAM153A, FAM171B, FAM237B, FAM3B, FBXO39, FCRL3, FECH, FGFBP3, FIGNL1, FLYWCH1, FMC1, FOLR3, FOXD4, FTSJ3, G6PC2, GABRQ, GALNT9, GATC, GATD3, GBP3, GEN1, GGACT, GJB1, GLB1, GLIPR1L2, GOLGA6L4, GPALPP1, GPR108, GSDMA, GSTM1, GSTM5, GTF2A1L, HAUS4, HEATR3, HEPHL1, HOXD13, HSD17B10, HSD17B12, HSFX1, HSFX2, HSPA12A, IDO2, IFT46, IFT54, IGHMBP2, IGSF9, ING1, IPO8, ITGA10, ITGB3BP, IZUMO1, JUN, KIAA0825, KLHL22, KLRC2, KNDC1, KYAT3, LAMC2, LDHC, LDLRAD3, LHPP, LIN7C, LRRC23, LRRIQ3, LSP1, LTBR, LYZ, MAG, MAGT1, MAN2C1, MANSC4, MAPDA, MAS1L, MASTL, MBOAT4, METTL27, METTL2B, METTL4, MFAP2, MGRN1, MINDY1, MMGT1, MRI1, MRPL21, MRPL23, MRPL40, MRPS10, MS4A14, MSR1, MXRA7, MYLK4, NAAA, NABP2, NBPF26, NBPF3, NBPF9, NDP, NDUFV3, NEDD4, NPIPA5, NPIPB4, NPIPB5, NQO2, NT5C3B, NTN4, NUDT13, NUDT2, NUP205, NUPR2, NUTM2A, NUTM2B, NUTM2E, NUTM2G, NXPE3, OCEL1, OSTC, PAAF1, PAIP1, PAPSS1, PBDC1, PCDHB14, PDSS1, PDZD4, PEX6, PHC3, PIERCE2, PIGP, PLA2G4C, PLCD4, PLEC, PLGLB1, PODNL1, POFUT3, POLR1A, POLR1B, POLR2J2, POMZP3, POP5, POU2F3, PPCDC, PPIE, PPP1R9B, PRELID1, PRKAR1A, PRORP, PRPH2, PSMD5, PTGDR, PTGR2, PTN, PTOV1, PVRIG, PWP2, PYGM, PYROXD1, PYROXD2, RAC1, RAD52, RADX, RAET1E, RBM44, RCCD1, RET, RETSAT, RFC1, RGPD2, RHCE, RHOXF1, RIBC2, RMDN2, RMND1, RPH3A, RPL9, RPLP1, RPS26, RRP7A, RSU1, S1PR5, SCAMP5, SCRN3, SEC14L4, SEC14L6, SEC31B, SELENOW, SERINC2, SERPINC1, SERTAD4, SETD9, SGCA, SH3BP1, SIDT2, SIGLEC11, SIGLEC12, SIGLEC14, SIGLEC16, SIRAL2, SIRPB1, SIRPB2, SLC25A19, SLC25A41, SLC2A14, SLC35E2B, SLC44A3, SLC6A18, SLC7A9, SLC9A6, SLC9A7, SMDT1, SMIM8, SMTNL1, SNX16, SNX31, SOAT2, SOHLH2, SPDYE3, SPDYE6, SPPL2A, SPSB2, SSH2, ST7L, STK36, STMP1, STOX1, STPG2, STX19, SUMF2, SURF1, SURF4, SUSD1, SYNJ2, SYTL4, TAPBPL, TBCD, TCHP, TDG, TDRD5, TEKT2, TFE3, THNSL2, TIMM10, TJP1, TMBIM4, TMED6, TMEM150C, TMEM187, TMEM191B, TMEM220, TMEM80, TNS4, TP53I3, TPP2, TRIM4, TRIM66, TRIP13, TRMT2A, TRNT1, TSGA10, TSHR, TSKS, TTC32, TUBA1C, TUBG2, TUT7, TXNDC15, TYW1B, UBA1, UGT2A3, UGT2B11, ULK4, UNC45B, UPF3A, USF1, USP24, USP6, UVSSA, VCPKMT, VPS36, WDR18, WDR93, WFDC3, WRAP73, XKR9, XRRA1, YAE1, YBEY, YY2, ZC2HC1C, ZMAT2, ZNF107, ZNF154, ZNF213, ZNF232, ZNF256, ZNF266, ZNF322, ZNF407, ZNF418, ZNF436, ZNF468, ZNF512B, ZNF528, ZNF534, ZNF559, ZNF577, ZNF578, ZNF658, ZNF718, ZNF736, ZSCAN23, ZSCAN26, ZSWIM7
Column: pgen.1011770.s013.xlsx-signif_pairs-simple_gene_id

Genes (434): A4GNT, AAAS, ACCS, ACP6, ACSM5, ACTR8, ADARB2, AKAP3, ALMS1, ANAPC13, ANKAR, ANKDD1B, ANKRD24, ANKRD26, ANKRD36B, AP3S2, APOC2, APOL4, APOOL, ARAP1, ARFGEF3, ARHGEF19, ARHGEF35, ARMC1, ART3, ASAH2, ASB16, AXDND1, B4GALT1, BABAM1, BLTP3A, BORCS7, BPHL, BTN3A2, BTNL3, C16orf89, C19orf44, C1GALT1, C1QL3, C1QTNF4, C5orf22, CABCOCO1, CALHM6, CAPZB, CARD8, CASP7, CAST, CATSPER2, CBLN3, CCDC163, CCDC184, CCDC77, CCDC9B, CCZ1, CCZ1B, CD40, CDK15, CENPQ, CENPU, CEP192, CFAP90, CFAP91, CFDP1, CHMP1A, CHRDL1, CHURC1, CIP2A, CIT, CLEC12A, CLEC1B, CLHC1, CLIC2, CNGA1, COG4, COL21A1, COPG2, CPNE1, CPSF1, CPSF2, CPT1B, CTSW, CYP2D6, CYP4F11, CYP4V2, DCLRE1C, DCTN5, DCXR, DDX11, DDX3X, DEMA1, DENND11, DGCR6, DGKQ, DHFR, DHRS4, DHRS4L2, DISP2, DKKL1, DNAH11, DNLZ, DRC5, DRC8, DRICH1, DUS3L, DUSP23, DYNLT5, EBNA1BP2, EFCAB13, EIF2B1, EIF2B3, EMC9, ENDOG, ENOSF1, EPDR1, EPHX2, ERAP1, ERAP2, ERV3-1, ESRRB, ETV3, EXOSC6, F8A1, FAHD1, FAM153A, FAM171B, FAM3B, FBXO39, FCRL3, FECH, FGFBP3, FIGNL1, FLYWCH1, FMC1, FOLR3, FOXD4, FTSJ3, G6PC2, GABRQ, GALNT9, GATC, GATD3, GBP3, GEN1, GGACT, GJB1, GLB1, GLIPR1L2, GOLGA6L4, GPALPP1, GPR108, GSDMA, GSTM1, GSTM5, GTF2A1L, HAUS4, HEATR3, HEPHL1, HOXD13, HSD17B10, HSD17B12, HSFX1, HSFX2, HSPA12A, IDO2, IFT46, IFT54, IGHMBP2, IGSF9, ING1, IPO8, ITGA10, ITGB3BP, IZUMO1, JUN, KIAA0825, KLHL22, KLRC2, KNDC1, KYAT3, LAMC2, LDHC, LDLRAD3, LHPP, LIN7C, LRRC23, LRRIQ3, LSP1, LTBR, LYZ, MAG, MAGT1, MAN2C1, MANSC4, MAPDA, MAS1L, MASTL, MBOAT4, METTL27, METTL2B, METTL4, MFAP2, MGRN1, MINDY1, MMGT1, MRI1, MRPL21, MRPL23, MRPL40, MRPS10, MS4A14, MSR1, MXRA7, MYLK4, NAAA, NABP2, NBPF26, NBPF3, NBPF9, NDP, NDUFV3, NEDD4, NPIPA5, NPIPB4, NPIPB5, NQO2, NT5C3B, NTN4, NUDT13, NUDT2, NUP205, NUPR2, NUTM2A, NUTM2B, NUTM2E, NUTM2G, NXPE3, OCEL1, OSTC, PAAF1, PAIP1, PAPSS1, PBDC1, PCDHB14, PDSS1, PDZD4, PEX6, PHC3, PIERCE2, PIGP, PLA2G4C, PLCD4, PLEC, PLGLB1, PODNL1, POFUT3, POLR1A, POLR1B, POLR2J2, POMZP3, POP5, POU2F3, PPCDC, PPIE, PPP1R9B, PRELID1, PRKAR1A, PRORP, PRPH2, PSMD5, PTGDR, PTGR2, PTN, PTOV1, PVRIG, PWP2, PYGM, PYROXD1, PYROXD2, RAC1, RAD52, RADX, RAET1E, RBM44, RCCD1, RET, RETSAT, RFC1, RGPD2, RHCE, RHOXF1, RIBC2, RMDN2, RMND1, RPH3A, RPL9, RPLP1, RPS26, RRP7A, RSU1, S1PR5, SCAMP5, SCNM1, SCRN3, SEC14L4, SEC14L6, SEC31B, SELENOW, SERINC2, SERPINC1, SERTAD4, SETD9, SGCA, SH3BP1, SIDT2, SIGLEC11, SIGLEC12, SIGLEC14, SIGLEC16, SIRAL2, SIRPB1, SIRPB2, SLC25A19, SLC25A41, SLC2A14, SLC35E2B, SLC44A3, SLC6A18, SLC7A9, SLC9A6, SLC9A7, SMDT1, SMIM8, SMTNL1, SNX16, SNX31, SOAT2, SOHLH2, SPDYE3, SPDYE6, SPPL2A, SPSB2, SSH2, ST7L, STK36, STMP1, STOX1, STPG2, STX19, SUMF2, SURF1, SURF4, SUSD1, SYNJ2, SYTL4, TAPBPL, TBCD, TCHP, TDG, TDRD5, TEKT2, TFE3, THNSL2, TIMM10, TJP1, TMBIM4, TMED6, TMEM150C, TMEM187, TMEM191B, TMEM220, TMEM80, TNS4, TP53I3, TPP2, TRIM4, TRIM66, TRIP13, TRMT2A, TRNT1, TSGA10, TSHR, TSKS, TTC32, TUBA1C, TUBG2, TUT7, TXNDC15, TYW1B, UBA1, UGT2A3, UGT2B11, ULK4, UNC45B, UPF3A, USF1, USP24, USP6, UVSSA, VCPKMT, VPS36, WDR18, WDR93, WFDC3, WRAP73, XKR9, XRRA1, YAE1, YBEY, YY2, ZC2HC1C, ZMAT2, ZNF107, ZNF154, ZNF213, ZNF232, ZNF256, ZNF266, ZNF322, ZNF407, ZNF418, ZNF436, ZNF468, ZNF512B, ZNF528, ZNF534, ZNF559, ZNF577, ZNF578, ZNF658, ZNF718, ZNF736, ZSCAN23, ZSCAN26, ZSWIM7
Column: pgen.1011770.s013.xlsx-signif_pairs-gene_name

Genes (629): A2M, ABCA12, ABCA13, ABCA3, ABCA5, ABCB1, ABCB6, ABCC9, ACACB, ADAM19, ADAMTS18, ADAMTS19, ADAMTS20, ADGB, ADGRA3, ADGRB3, ADGRD1, ADGRE1, ADGRE3, ADGRG1, ADGRL2, ADGRL3, ADGRV1, AFDN, AFF1, AHNAK2, AK9, AKAP9, ALMS1, ALS2, ANAPC1, ANKIB1, ANKMY2, ANKRD27, ANKRD28, ANKRD30B, ANKRD36, ANKRD36B, ANKRD36C, ANKS1B, ANPEP, AOAH, AP5M1, ARAP3, ARFGEF2, ARFGEF3, ARHGEF17, ARHGEF28, ARHGEF38, ARID1A, ARID2, ASH1L, ASMTL, ASPH, ASPM, ATM, ATP1A1, ATP1A2, ATP8A1, ATP8A2, ATP8B4, ATP9A, ATRX, BAP1, BBS5, BCAR3, BCAT1, BCORL1, BCR, BIRC6, BLTP1, BRWD1, BTBD9, BUB1B, C3, C7, CACNA1E, CACNA1G, CACNA1S, CACNA2D1, CAD, CADM2, CALCR, CAMSAP2, CAPN9, CC2D2A, CCDC144A, CCDC150, CCDC33, CCT2, CDC42BPA, CDH10, CDH18, CDK12, CDK18, CELSR1, CEP152, CEP295NL, CEP350, CFAP251, CFAP47, CFAP54, CFH, CGN, CHD2, CHD6, CHD9, CKAP5, CLCA1, CLSTN2, CLTCL1, CNGB1, CNGB3, CNTN3, CNTNAP4, CNTNAP5, COL11A1, COL14A1, COL16A1, COL19A1, COL1A2, COL22A1, COL24A1, COL3A1, COL4A5, COL6A3, COL6A6, CPE, CPED1, CPLANE1, CR1, CREB5, CREBBP, CRISPLD1, CROT, CRYZ, CSF1R, CSMD1, CSMD2, CSMD3, CTNNA2, CYFIP2, DAB1, DCC, DCDC1, DCHS2, DCLK1, DDX4, DDX6, DGKI, DHX36, DHX38, DIP2A, DIP2B, DLG2, DLST, DMD, DMXL1, DNAH11, DNAH14, DNAH17, DNAH2, DNAH3, DNAH5, DNAH6, DNAH7, DNAH8, DNAH9, DNAJC10, DNAJC13, DNAJC16, DOCK10, DOCK2, DOCK4, DOCK9, DOP1B, DRC7, DSCAM, DSG4, DST, DYNC1H1, DYNC2H1, DYSF, DZIP1, EEF1G, EFCAB5, EFCAB6, EIF2AK4, ELMO1, EP300, EP400, EPG5, EPHB1, ERC1, ERG, ERN1, EVPL, EYS, F12, FAM90A1, FAT1, FAT3, FAT4, FBN1, FBN2, FBN3, FBXO11, FCRL3, FER1L6, FLNC, FMN2, FMNL2, FMO4, FN1, FNDC1, FNDC3A, FOXP1, FOXP2, FPGT, FRAS1, FRMD4B, FRYL, FSIP2, FXR1, FYB1, GABRA1, GABRG1, GAK, GALC, GCN1, GIGYF2, GLI2, GLT8D2, GNL2, GON4L, GRAMD1B, GRB7, GREB1, GRM1, GRM8, GUCY1A2, HBS1L, HDAC9, HEATR1, HEATR5B, HECTD4, HELZ, HERC1, HMCN1, HTT, HUNK, ICE1, ICE2, IGF2R, IGFN1, IGSF1, IMPG2, INPP5J, INTS7, INTS8, IPO5, IQGAP2, IQGAP3, IRX1, ITGA2, ITGA5, ITGA6, ITGAE, ITPR2, ITPRID1, ITSN1, KAT14, KCNAB1, KCNH8, KCNU1, KDM5B, KDM5C, KEAP1, KIAA0319L, KIAA0586, KIAA1210, KIAA1755, KIF13A, KIF16B, KIF1A, KIF1B, KIF21A, KIT, KLHL1, KMT2A, KMT2C, KMT2E, KNTC1, KRT1, KRT17, LAMA2, LAMA5, LAMB4, LAMC2, LARP1B, LBR, LIMCH1, LMO7, LMTK2, LOXHD1, LRBA, LRP1, LRP1B, LRP2, LRP6, LRRC69, LRRIQ3, LTF, LTN1, LUZP2, LVRN, LYST, MACF1, MADD, MAP1B, MAP2K3, MAP3K12, MAP3K13, MAPKBP1, MAST4, MBD1, MCC, MCF2L, MDN1, MECOM, MEGF10, MEI1, MGA, MGAT5, MIB1, MIX23, MKLN1, MMS22L, MON2, MOSPD2, MTOR, MTR, MUC16, MUC19, MUC2, MUC3A, MUC5AC, MUC5B, MYBL2, MYCBP2, MYH2, MYH4, MYH6, MYH9, MYO16, MYO1H, MYO3B, MYO5A, MYO5C, MYO6, MYO7B, MYOM1, NACA, NALCN, NAV3, NBAS, NBEA, NBEAL1, NBPF1, NBPF10, NBPF12, NBPF14, NBPF15, NBPF26, NBPF3, NBPF9, NCAM2, NCKAP5, NCOR2, NDRG1, NEB, NEDD4L, NEK1, NEK10, NEMF, NFATC3, NIPBL, NLRC5, NLRP12, NLRP14, NNT, NOS1, NOTCH2, NRK, NRXN1, NRXN3, NSD1, NUDCD1, NUP133, NUP205, NUP210L, NUP85, OBSCN, OTOF, OTOG, OVCH1, PAPOLA, PAPPA2, PBRM1, PCDH11X, PCNX2, PDE11A, PDE1C, PDE4D, PDS5B, PEX1, PHLDB1, PIBF1, PIGN, PIK3CA, PITPNM2, PKD1L1, PKD1L3, PKHD1, PKHD1L1, PKP1, PLEKHG4B, PLXNA2, PLXNA4, PMS2, PNKD, POLE, POSTN, PPIP5K2, PPP1R12B, PRAMEF19, PRAMEF4, PRDM15, PRDM5, PREX2, PRKDC, PROM1, PRPF40A, PSD3, PTK2, PTPN13, PTPN4, PTPRA, PTPRB, PTPRF, PTPRM, PTPRN2, PTPRS, PTPRT, QTRT2, R3HDM2, RAB3GAP1, RALGAPA2, RALGAPB, RANBP2, RAPGEF2, RAPGEF5, RBBP5, RBBP6, RBFOX1, RBM25, RELCH, RELN, RGL1, RICTOR, RIF1, RIMS1, RIMS2, RNF213, ROCK2, ROS1, RPH3A, RPS6KA2, RTF1, RTTN, RXFP2, RYR1, RYR2, RYR3, SAMSN1, SCN3A, SCN8A, SDK1, SEC16B, SEC31A, SELENOI, SEMA3D, SETD2, SF3B3, SH3TC2, SHANK1, SHANK2, SI, SIN3A, SKIC3, SLC12A1, SLC12A2, SLC12A6, SLC17A8, SLC27A6, SLC4A10, SLC4A3, SLC4A8, SLCO1B1, SLCO1B3, SLCO5A1, SLIT2, SMARCA4, SMCHD1, SMG1, SNX29, SORBS2, SP100, SPAG17, SPATA31H1, SPECC1L, SPEF2, SPG11, SPHKAP, SPINK5, SPON1, SPTA1, SPTBN1, SPTBN5, SRBD1, SRCAP, SRGAP1, SRRM2, STAB1, STAB2, STAG2, STK3, SULF2, SUZ12, SYNE1, SYNE2, SZT2, TANC1, TAOK1, TBC1D1, TBC1D32, TCF12, TDRD5, TDRD9, TET2, TG, THBS2, THOC5, THSD7B, THUMPD2, TLL1, TLN2, TMC2, TMEM131L, TMEM132D, TMEM63B, TMPRSS15, TNIP1, TNN, TNRC6A, TNRC6B, TOPBP1, TP53, TPCN1, TPP2, TPR, TPTE, TPTE2, TRAF5, TRIM64C, TRIP12, TRRAP, TSC2, TSC22D1, TTC7B, TTLL5, TTN, UBE3C, UBR2, UBR4, UBR5, UGGT1, UGT2B7, UNC13C, UNC5C, UNC80, URI1, USH2A, USP24, USP25, USP28, USP34, USP39, USP6, UTRN, VAV3, VCAN, VHL, VPS13B, VPS13C, VPS13D, VPS50, VWF, WDFY3, WDR49, WDR73, WNK1, WWP2, XDH, XIRP2, YLPM1, YTHDC2, ZAN, ZBBX, ZC3H11A, ZC3H13, ZFC3H1, ZFHX3, ZFHX4, ZFP64, ZMYM6, ZNF536, ZNF831, ZNF98
Column: pgen.1011770.s014.xlsx-Sheet1-gene

Genes (116): A4GNT, AAAS, ACP6, ACTR8, AKAP3, AP3S2, APOOL, APRT, ARHGEF19, ARMC1, AXDND1, BORCS7, BPHL, CCDC77, CCZ1, CDK15, CENPQ, CENPU, CHMP1A, CHRDL1, CIP2A, CLIC2, CNGA1, COL21A1, COPG2, CPNE1, CYP4V2, DDX11, DDX3X, DENND11, DHFR, DHRS4L2, DISP2, DKKL1, DRICH1, DYNLT5, ENOSF1, EPHX2, ERV3-1, ETV3, FECH, FIGNL1, GABRQ, GBP3, GEN1, GJB1, GPALPP1, GTF2A1L, HEATR3, HOXD13, HSD17B10, ING1, ITGB3BP, KYAT3, LAMC2, LHPP, LIN7C, LTBR, MASTL, METTL27, METTL4, MFAP2, MINDY1, MMP16, MYLK4, NABP2, NBPF3, NTN4, PAAF1, PDSS1, PHC3, PLCD4, PODNL1, PPCDC, PRKAR1A, PRORP, PTGR2, PWP2, PYGM, RAET1E, RCCD1, RET, RFC1, RIBC2, S1PR5, SEC14L4, SEC14L6, SIRPB2, SLC14A1, SLC25A19, SLC44A3, SLC9A7, SMDT1, SMIM8, SMTNL1, SPSB2, STK36, STMP1, TDRD5, TIMM10, TJP1, TMEM150C, TMEM220, TUBA1C, WFDC3, ZC2HC1C, ZMAT2, ZNF107, ZNF436, ZNF559, ZNF577, ZNF578, ZNF736, ZSCAN23, ZSCAN26, ZSWIM7
Column: pgen.1011770.s015.xlsx-Cox_adjusted_unadjusted-simple_gene_id

Genes (118): A4GNT, AAAS, ACP6, ACTR8, AKAP3, AP3S2, APOOL, APRT, ARHGEF19, ARMC1, AXDND1, BORCS7, BPHL, CCDC77, CCZ1, CDK15, CENPQ, CENPU, CHMP1A, CHRDL1, CIP2A, CLIC2, CNGA1, COL21A1, COPG2, CPNE1, CYP4V2, DDX11, DDX3X, DENND11, DHFR, DHRS4L2, DISP2, DKKL1, DRICH1, DYNLT5, ENOSF1, EPHX2, ERV3-1, ETV3, F8A1, FECH, FIGNL1, GABRQ, GBP3, GEN1, GJB1, GPALPP1, GTF2A1L, HEATR3, HOXD13, HSD17B10, ING1, ITGB3BP, KYAT3, LAMC2, LHPP, LIN7C, LTBR, MASTL, METTL27, METTL4, MFAP2, MINDY1, MMP16, MYLK4, NABP2, NBPF3, NTN4, PAAF1, PDSS1, PHC3, PLCD4, PODNL1, PPCDC, PRKAR1A, PRORP, PTGR2, PWP2, PYGM, RAET1E, RCCD1, RET, RFC1, RIBC2, S1PR5, SCNM1, SEC14L4, SEC14L6, SIRPB2, SLC14A1, SLC25A19, SLC44A3, SLC9A7, SMDT1, SMIM8, SMTNL1, SPSB2, STK36, STMP1, TDRD5, TIMM10, TJP1, TMEM150C, TMEM220, TUBA1C, WFDC3, ZC2HC1C, ZMAT2, ZNF107, ZNF436, ZNF559, ZNF577, ZNF578, ZNF736, ZSCAN23, ZSCAN26, ZSWIM7
Column: pgen.1011770.s015.xlsx-Cox_adjusted_unadjusted-gene_name

Genes (399): A4GNT, AAAS, ACCS, ACP6, ACSM5, ACTR8, ADARB2, AKAP3, ANAPC13, ANKAR, ANKDD1B, ANKRD24, ANKRD26, ANKRD36B, AP3S2, APOC2, APOL4, APOOL, ARAP1, ARFGEF3, ARHGEF19, ARHGEF35, ARMC1, ART3, ASAH2, ASB16, ATP6AP1, AXDND1, B4GALT1, BABAM1, BLTP3A, BORCS7, BPHL, BTN3A2, BTNL3, C16orf89, C19orf44, C1GALT1, C1QL3, C1QTNF4, C5orf22, CABCOCO1, CALHM6, CAPZB, CARD8, CASP7, CAST, CATSPER2, CBLN3, CCDC163, CCDC184, CCDC77, CCDC9B, CCZ1, CCZ1B, CD40, CENPQ, CENPU, CEP192, CFAP90, CFAP91, CHMP1A, CHURC1, CIP2A, CIT, CLEC12A, CLHC1, CNGA1, COG4, COL21A1, COPG2, CPNE1, CPSF1, CPSF2, CPT1B, CTSW, CYP2D6, CYP4F11, CYP4V2, DCLRE1C, DCTN5, DCXR, DDX11, DEMA1, DENND11, DGCR6, DGKQ, DHFR, DHRS4, DHRS4L2, DISP2, DKKL1, DNAH11, DNLZ, DRC5, DRC8, DRICH1, DUS3L, DUSP23, DYNLT5, EBNA1BP2, EFCAB13, EIF2B1, EIF2B3, EMC9, ENDOG, ENOSF1, EPDR1, EPHX2, ERAP1, ERAP2, ERV3-1, ESRRB, EXOSC6, F8A1, FAHD1, FAM153A, FAM3B, FBXO39, FCRL3, FECH, FGFBP3, FIGNL1, FLYWCH1, FOLR3, FOXD4, FTSJ3, G6PC2, GALNT9, GATC, GATD3, GBP3, GEN1, GGACT, GLIPR1L2, GOLGA6L4, GPALPP1, GPR108, GSDMA, GSTM1, GSTM5, GTF2A1L, HAUS4, HEATR3, HEPHL1, HOXD13, HSD17B10, HSD17B12, HSFX1, HSFX2, HSPA12A, IDO2, IFT46, IFT54, IGHMBP2, IGSF9, ING1, IPO8, ITGB3BP, IZUMO1, JUN, KIAA0825, KLHL22, KLRC2, KNDC1, KYAT3, LAMC2, LDHC, LDLRAD3, LHPP, LIN7C, LRRC23, LRRIQ3, LSP1, LTBR, LYZ, MAG, MAGT1, MAN2C1, MANSC4, MAPDA, MAS1L, MASTL, MBOAT4, METTL27, METTL2B, METTL4, MFAP2, MGRN1, MRI1, MRPL21, MRPL23, MRPL40, MRPS10, MS4A14, MSR1, MXRA7, MYLK4, NAAA, NABP2, NBPF26, NBPF3, NBPF9, NDUFV3, NEDD4, NPIPA5, NPIPB4, NPIPB5, NQO2, NT5C3B, NTN4, NUDT13, NUDT2, NUPR2, NUTM2A, NUTM2B, NUTM2E, NUTM2G, NXPE3, OCEL1, OSTC, PAAF1, PAIP1, PAPSS1, PBDC1, PCDHB14, PDSS1, PDZD4, PEX6, PHC3, PIERCE2, PIGP, PLA2G4C, PLCD4, PLEC, PLGLB1, PODNL1, POFUT3, POLR1A, POLR1B, POLR2J2, POMZP3, POP5, POU2F3, PPCDC, PPIE, PRELID1, PRKAR1A, PRORP, PRPH2, PSMD5, PTGDR, PTGR2, PTN, PVRIG, PWP2, PYROXD1, PYROXD2, RAC1, RAD52, RAET1E, RBM44, RCCD1, RET, RETSAT, RFC1, RGPD2, RHCE, RHOXF1, RIBC2, RMDN2, RMND1, RPH3A, RPL9, RPLP1, RPS26, RRP7A, RSU1, SCAMP5, SCRN3, SEC14L4, SEC14L6, SEC31B, SELENOW, SERINC2, SERPINC1, SERTAD4, SETD9, SGCA, SH3BP1, SIGLEC11, SIGLEC12, SIGLEC14, SIGLEC16, SIRAL2, SIRPB1, SIRPB2, SLC25A41, SLC2A14, SLC35E2B, SLC44A3, SLC6A18, SLC7A9, SLC9A7, SMDT1, SMIM8, SMTNL1, SNX16, SNX31, SOAT2, SOHLH2, SPDYE3, SPDYE6, SPPL2A, SPSB2, SSH2, ST7L, STMP1, STOX1, STPG2, STX19, SUMF2, SURF1, SURF4, SUSD1, SYNJ2, SYTL4, TAPBPL, TBCD, TCHP, TDG, TDRD5, TEKT2, THNSL2, TIMM10, TMBIM4, TMED6, TMEM150C, TMEM187, TMEM191B, TMEM220, TMEM80, TPP2, TRIM4, TRIM66, TRIP13, TRMT2A, TRNT1, TSGA10, TSHR, TSKS, TTC32, TUBA1C, TUBG2, TUT7, TXNDC15, TYW1B, UBA1, UGT2A3, UGT2B11, ULK4, UNC45B, UPF3A, USP24, USP6, UVSSA, VCPKMT, VPS36, WDR18, WDR93, WFDC3, WRAP73, XKR9, XRRA1, YAE1, YBEY, YY2, ZNF107, ZNF154, ZNF213, ZNF232, ZNF256, ZNF266, ZNF322, ZNF407, ZNF436, ZNF468, ZNF512B, ZNF528, ZNF534, ZNF559, ZNF577, ZNF578, ZNF658, ZNF718, ZNF736, ZSCAN23, ZSCAN26, ZSWIM7
Column: pgen.1011770.s016.xlsx-Unadjusted_Model-Unnamed_3; pgen.1011770.s016.xlsx-Adjusted_Model-Unnamed_3

Genes (28): AP3S2, APOOL, AXDND1, CCZ1, COL21A1, CYP4V2, DDX11, DISP2, ENOSF1, ERV3-1, FECH, GBP3, GEN1, GTF2A1L, ITGB3BP, MASTL, PAAF1, PLCD4, PPCDC, PTGR2, PWP2, RFC1, SIRPB2, TDRD5, TIMM10, TMEM150C, WFDC3, ZNF736
Column: pgen.1011770.s018.xlsx-target_pairs-simple_gene_id; pgen.1011770.s018.xlsx-target_pairs-gene_name

Genes (8): CENPU, CPNE1, GEN1, HEATR3, MMP16, RAET1E, STMP1, TUBA1C
Column: pgen.1011770.s021.docx-1-gene_name; pgen.1011770.s021.docx-1-simple_gene_id

Paper: PMC12233309
